Paper: PMC11872911
Gene lists read by software from the paper's tables and supplementary files (Rummagene). Names were converted to human gene symbols, whatever the organism studied; row order is not kept.

Column: Table1.xlsx-Table_S6-Table_S6_Hub_Genes_Specific_to_Each_Cell_Type_on_the_Baron_Human_Dataset
Genes (31): AK8, ALDOB, ANKEF1, CCDC157, CCDC158, CDHR5, CHAC1, CHAF1B, CLEC18A, CLEC18B, CLMN, DNPH1, ERCC3, EXOSC3, FAM120B, FARP2, FGF10, H2AC1, KASH5, KCNH6, KPNA1, KRTAP4-12, NANOG, NANOGNB, NANOS1, NRXN3, PAQR8, PARD3B, PCSK9, RNF126, SHFL

Column: Table1.xlsx-Table_S6-Unnamed_1
Genes (23): ACVR1C, CEP162, CEP19, CHRNB1, CLDN18, DNMT3A, EHD4, ENDOG, EPM2A, GON4L, HMGB2, HSPA13, IGDCC4, KCNJ13, KEL, KIF17, MMP26, NOTCH1, PPDPF, RTP4, RYK, SOCS3, SPATA16

Column: Table1.xlsx-Table_S6-Unnamed_2
Genes (5): EFHD2, GPR4, HDX, HSPA1A, NECTIN2

Column: Table1.xlsx-Table_S6-Unnamed_3
Genes (16): ADAMTS17, ARSK, BTK, CRTC2, EXOSC8, FOXD1, GLRB, IL17D, JADE1, MAGEB6B, MCM9, PCDH1, PRXL2A, RNF168, RUBCN, SNX8

Column: Table1.xlsx-Table_S6-Unnamed_5
Genes (25): ADTRP, BTC, C11orf98, C4BPA, CABP7, CCL23, CCM2, CDC27, DAXX, FBXO43, H4C15, HMGB1, HNRNPH1, HOXC4, IL22, KHNYN, MTR, NDUFA7, PJA1, POLRMT, PSME1, RTN4IP1, SAPCD2, SLC25A46, SMCO4

Column: Table1.xlsx-Table_S6-Unnamed_6
Genes (29): ACTL6A, ADAR, ADCK2, ALKBH2, CARTPT, CLSPN, CMYA5, CTNNA3, CYP46A1, DALRD3, DLGAP3, DMWD, DNA2, DOP1B, EPHA4, GFRA2, GJB4, LYSMD4, NAA25, NAT10, PBRM1, PDZRN4, PKDREJ, POFUT1, PPP1R14C, RGL4, SH3TC2, SINHCAF, SLC25A45

Column: Table1.xlsx-Table_S6-Unnamed_7
Genes (31): ADCY7, AMPD1, B3GAT2, BACE2, BRAP, CBLN1, CHM, CHRFAM7A, DSCC1, EMP2, ENTREP2, ESR2, FCER1G, FUBP1, GABBR2, GNAT2, HOGA1, HYDIN, KNTC1, MAGI1, MOCS3, NFAM1, NSMCE2, PCDHGA11, PLPPR2, RAB23, RAI2, RTCB, SLA2, SPRYD3, ST3GAL5

Column: Table1.xlsx-Table_S6-Unnamed_8
Genes (5): FAM149B1, GIMAP5, MYZAP, PTBP1, SRRM1

Column: Table1.xlsx-Table_S6-Unnamed_9
Genes (33): ACTRT3, AGAP1, BST2, BTBD10, CAMK4, CIC, CLEC3B, CLEC4F, CLRN3, CNR1, EN1, FYCO1, FZD1, FZD10, FZD4, FZD5, FZD6, GPR32, HSPB9, IFT52, IKZF1, MPZL1, MYEF2, MYPN, PPIL2, PRDM1, PRH1, PTGFR, SFR1, SPARC, SPATA6L, TARS1, TRMT9B

Column: Table1.xlsx-Table_S6-Unnamed_10
Genes (29): APOE, ASCC3, ATP5MG, CAMTA2, CAPN3, CCDC167, CHAC2, DCTPP1, EPB41, FCF1, FOXO1, GAPDH, GAST, GYPB, HNF4G, KDF1, KLHL35, LIMS2, LIN37, MAPDA, NSD1, NTMT1, PCBP2, PCGF6, PLA2G6, PLCB2, PSMD13, TAS2R14, TLNRD1

Column: Table1.xlsx-Table_S6-Unnamed_11
Genes (14): ACVR1, ADAMTS10, ADCY5, CANX, DAZAP2, DBF4, FAM209B, FEN1, GNB5, GNL1, GTF2IRD2, LMNB1, PCDH20, SRD5A2

Column: Table1.xlsx-Table_S6-Unnamed_12
Genes (31): ATG14, CBARP, CHD1L, CRLF3, DAGLA, DGCR6, ETAA1, FBRS, GJB3, GRIN2A, GSG1L, HSPA1B, IZUMO2, KPNA6, LRP12, MAGEE2, MYH13, NDUFA5, PAK6, PCDH18, PLXNA3, PODXL, PPP1R2, RBBP9, RESP18, RTKN, RTN2, SCRT1, SIGMAR1, SLC38A5, STK40
